Source: Rummagene, which extracts columns of genes from supplementary tables. Genes are given as human symbols even where the study used another organism, and not in the table's order.

Genes (7): ATM, ATR, BMP15, BUB1, CDC20, GDF9, NAIP
Column: 40199_2014_Article_67.pdf-2-Gene_name

Paper: PMC4197229
